Paper: PMC8329784
Source: Rummagene, which extracts columns of genes from supplementary tables. Genes are given as human symbols even where the study used another organism, and not in the table's order.

Column: FEB4-11-2174-s005.xlsx-A-Differential_expression_genes_DEGs_in_hypoxia
Caption: did not map to any unique cellular pathway or process (Figs 2A and Fig. **S1**)  Table S1. Relevant data of RNA‐sequencing analysis. (A, B) Gene list of DEGs and upregulated HIF‐1 target genes in EA.hy926 cells under hypoxia. (C) The list of previously validated HIF‐1 target genes  Click here for additional data file
Genes (292): ADM, ADPRM, ADSS1, AHRR, AKAP12, AKAP19, ALDOA, ALDOC, ALS2CL, ANG, ANGPT1, ANGPTL4, ANKRD1, ANKRD37, ANO7, ANXA1, ARLN, ARRDC3, ATF2, ATOH8, BACH1, BCAR1, BCL2A1, BHLHE40, BIRC2, BIRC3, BLM, BMF, BNIP3, BNIP3L, BORA, C14orf39, C8orf48, CA9, CAMK4, CAPZA2, CASP3, CCDC112, CCDC68, CCL20, CDC25B, CDCP1, CDHR2, CDK1, CENPK, CENPQ, CFAP96, CFDP1, CLK1, CMKLR1, CNKSR3, COPS2, CORO2A, CPLANE2, CRABP2, CTDSPL2, CWF19L2, CXCL1, CXCL3, CXCL8, CYP1A1, DAGLA, DARS1, DDIT3, DDIT4, DDTL, DDX50, DEPP1, DOK3, DYNLT3, EFNB1, EGLN1, EGR1, EIF3C, EIF3CL, EIF3E, ELL2, EMC2, ENKUR, ENO2, ERGIC2, ERO1A, ERRFI1, ESCO1, EVI2A, FAM107B, FAM13A, FAM162A, FAM216A, FAM227B, FGF5, FIGNL2, FLRT2, FLVCR1, FOS, GALNT9, GIMAP7, GIN1, GLCE, GPI, GPR146, GPR155, GPR68, HDAC9, HIC1, HIF1A, HK2, HLX, HMMR, HOXC13, HSPA13, IGFBP3, IL11, IL1RAP, IL33R, IL6R, INHBA, INSIG2, IPMK, ITPR1, KANK3, KCTD16, KCTD4, KDM3A, KDM4B, KDM4C, KDR, KIF18A, KLF7, KLHL4, KRCC1, LAG3, LAMC2, LBH, LCA5, LDHA, LIN9, LMO2, LMTK1, LNPK, LOC102724560, LOX, LRRC2, LRRC40, LTB4R, LTN1, LYNX1, MAGEE1, MAP3K7CL, MBNL2, MEI4, MIMS1, MIX23, MLLT3, MT1X, MTFP1, MXI1, NDRG1, NEDD4, NFIL3, NIPAL1, NKX2-3, NLGN1, NLRC5, NOC3L, NOS1AP, NPIPA7, NRIP1, NRROS, NUDCD1, NUF2, P4HA1, PDCD10, PDE5A, PDK1, PDK3, PDLIM4, PFKFB4, PGAM1, PGAM4, PGK1, PGM1, PIBF1, PIGA, PIGK, PIK3C3, PIK3R3, PILRB, PLEKHA5, PLK4, PLOD2, POT1, PPM1H, PPP1R3B, PPP1R3C, PPP1R3G, PSD3, PTGS2, PTPRN, PTPRR, PYROXD1, RAB20, RAB3IL1, RAB8B, RAD21L1, RAPGEF6, RASSF4, RBPJ, RCAN1, RELB, RGS2, RIMS1, RLF, RND3, SAMSN1, SAMTOR, SCOC, SEC61G, SEMA4B, SGIP1, SGO2, SLC16A3, SLC25A35, SLC25A36, SLC2A1, SLC2A14, SLC2A3, SLC35A1, SLC37A2, SLC38A4, SLC39A10, SLC5A3, SLC6A16, SLC6A6, SLCO1A2, SLCO2A1, SLN, SNAPC1, SPAG4, SPDL1, SPRY1, SPX, SSPN, SSTR5, STC1, STX11, SUCNR1, SYTL2, TACSTD2, TDRD10, TENT5C, TET3, TGFA, THAP9, THSD1, TIFA, TLCD2, TLE6, TLR4, TMEM158, TMEM267, TMEM45A, TMEM74B, TNIP1, TPI1, TRIQK, TTK, TVP23B, TWF1, TXNIP, UAP1, UBA6, UBE2W, UEVLD, UGCG, UPB1, VEGFA, VEGFC, VRK1, VSIG1, VWA5B2, VWCE, WDR89, WT1, XRCC4, ZC2HC1A, ZNF160, ZNF292, ZNF395, ZNF654, ZNF678, ZNF92

Column: FEB4-11-2174-s005.xlsx-A-Unnamed_11
Genes (293): ADM, ADPRM, ADSS1, AHRR, AKAP12, AKAP19, ALDOA, ALDOC, ALS2CL, ANG, ANGPT1, ANGPTL4, ANKRD1, ANKRD37, ANO7, ANXA1, ARLN, ARRDC3, ATF2, ATOH8, BACH1, BCAR1, BCL2A1, BHLHE40, BIRC2, BIRC3, BLM, BMF, BNIP3, BNIP3L, BORA, C14orf39, C8orf48, CA9, CAMK4, CAPZA2, CASP3, CCDC112, CCDC68, CCL20, CDC25B, CDCP1, CDHR2, CDK1, CENPK, CENPQ, CFAP96, CFDP1, CLK1, CMKLR1, CNKSR3, COPS2, CORO2A, CPLANE2, CRABP2, CTDSPL2, CWF19L2, CXCL1, CXCL3, CXCL8, CYP1A1, DAGLA, DARS1, DDIT3, DDIT4, DDTL, DDX50, DEPP1, DOK3, DYNLT3, EFNB1, EGLN1, EGR1, EIF3C, EIF3CL, EIF3E, ELL2, EMC2, ENKUR, ENO2, ERGIC2, ERO1A, ERRFI1, ESCO1, EVI2A, FAM107B, FAM13A, FAM162A, FAM216A, FAM227B, FGF5, FIGNL2, FLRT2, FLVCR1, FOS, GALNT9, GIMAP7, GIN1, GLCE, GPI, GPR146, GPR155, GPR68, HDAC9, HIC1, HIF1A, HK2, HLX, HMMR, HOXC13, HSPA13, IGFBP3, IL11, IL1RAP, IL33R, IL6R, INHBA, INSIG2, IPMK, ITPR1, KANK3, KCTD16, KCTD4, KDM3A, KDM4B, KDM4C, KDR, KIF18A, KLF7, KLHL4, KRCC1, LAG3, LAMC2, LBH, LCA5, LDHA, LIN9, LMO2, LMTK1, LNPK, LOX, LRRC2, LRRC40, LTB4R, LTN1, LYNX1, MAGEE1, MAP3K7CL, MBNL2, MEI4, MIMS1, MIX23, MLLT3, MT-ND5, MT-ND6, MT1X, MTFP1, MXI1, NDRG1, NEDD4, NFIL3, NIPAL1, NKX2-3, NLGN1, NLRC5, NOC3L, NOS1AP, NPIPA7, NRIP1, NRROS, NUDCD1, NUF2, P4HA1, PDCD10, PDE5A, PDK1, PDK3, PDLIM4, PFKFB4, PGAM1, PGAM4, PGK1, PGM1, PIBF1, PIGA, PIGK, PIK3C3, PIK3R3, PILRB, PLEKHA5, PLK4, PLOD2, POT1, PPM1H, PPP1R3B, PPP1R3C, PPP1R3G, PSD3, PTGS2, PTPRN, PTPRR, PYROXD1, RAB20, RAB3IL1, RAB8B, RAD21L1, RAPGEF6, RASSF4, RBPJ, RCAN1, RELB, RGS2, RIMS1, RLF, RND3, SAMSN1, SAMTOR, SCOC, SEC61G, SEMA4B, SGIP1, SGO2, SLC16A3, SLC25A35, SLC25A36, SLC2A1, SLC2A14, SLC2A3, SLC35A1, SLC37A2, SLC38A4, SLC39A10, SLC5A3, SLC6A16, SLC6A6, SLCO1A2, SLCO2A1, SLN, SNAPC1, SPAG4, SPDL1, SPRY1, SPX, SSPN, SSTR5, STC1, STX11, SUCNR1, SYTL2, TACSTD2, TDRD10, TENT5C, TET3, TGFA, THAP9, THSD1, TIFA, TLCD2, TLE6, TLR4, TMEM158, TMEM267, TMEM45A, TMEM74B, TNIP1, TPI1, TRIQK, TTK, TVP23B, TWF1, TXNIP, UAP1, UBA6, UBE2W, UEVLD, UGCG, UPB1, VEGFA, VEGFC, VRK1, VSIG1, VWA5B2, VWCE, WDR89, WT1, XRCC4, ZC2HC1A, ZNF160, ZNF292, ZNF395, ZNF654, ZNF678, ZNF92

Column: FEB4-11-2174-s005.xlsx-B-The_list_of_25_HIF-1_target_genes_upregulated_in_hypoxia; FEB4-11-2174-s005.xlsx-B-Unnamed_11
Genes (25): ADM, ALDOA, ANKRD37, BNIP3, BNIP3L, CA9, DDIT4, EGLN1, GPI, HK2, IGFBP3, KDM3A, KDM4B, KDM4C, LDHA, LOX, MXI1, NDRG1, P4HA1, PDK1, PGK1, SLC2A1, TGFA, TPI1, VEGFA

Column: FEB4-11-2174-s005.xlsx-C-The_list_of_previously_validated_HIF-1_target_genes
Genes (102): ABCB1, ABCG2, ADM, ADRA1B, AK3, ALDOA, ANGPT2, ANKRD37, BHLHE40, BHLHE41, BNIP3, BNIP3L, CA9, CCN2, CCNG2, CD99, CDKN1A, CITED2, COL5A1, CP, CTSD, CXCL12, CXCR4, CYP2S1, DDIT4, EDN1, EGLN1, EGLN3, ENG, ENO1, EPO, ETS1, FECH, FLT1, FN1, FURIN, GAPDH, GPI, GPX3, GYS1, HK1, HK2, HMOX1, HSP90B1, ID2, IGF2, IGFBP1, IGFBP2, IGFBP3, ITGB2, KDM3A, KDM4B, KDM4C, KRT14, KRT18, KRT19, LDHA, LEP, LOX, LRP1, MCL1, MET, MMP14, MMP2, MXI1, NAMPT, NDRG1, NOS2, NOS3, NPM1, NR4A1, NT5E, P4HA1, P4HA2, P4HTM, PDGFA, PDK1, PFKFB3, PFKL, PGK1, PKM, PLAUR, PMAIP1, PPP5C, PROK1, RBP2, RCOR2, SERPINE1, SLC2A1, SLC31A1, STC2, TERT, TF, TFF3, TFRC, TGFA, TGFB3, TGM2, TPI1, UGP2, VEGFA, VIM

Column: FEB4-11-2174.nxml--Primer
Caption: RNA was extracted from cultured cells using TRIzol Reagent (Invitrogen, Carlsbad, CA, USA), and **1**  RT‐qPCR primer sequencesFLI1HIF‐1αBNIP3PGK1SLC2A1VEGFADDIT4ADMANKRD37KDM3Aβ‐actin
Genes (9): ADM, ANKRD37, BNIP3, DDIT4, FLI1, KDM3A, PGK1, SLC2A1, VEGFA
